Paper: PMC6013423
Source: Rummagene, which extracts columns of genes from supplementary tables. Genes are given as human symbols even where the study used another organism, and not in the table's order.

Column: 41598_2018_27711_MOESM1_ESM.xls-Down-Regulated-Gene_Symbol
Caption: Genes previously described as transcriptionally regulated by KLF**1**  Suplementary Information
Genes (1564): TERB2, VAMP3, SEC23IP, RUNX2, PAFAH1B3, MT-CYB, GABRR2, OR4K15, ABCD2, TAP2, RD3, SLC5A12, SP4, LAMB1, YBX3, OR1L3, IRF9, FAM135A, PAIP1, KCNA2, DPH7, TRAF1, FKTN, ZNF677, NECAB1, IL6, GPT2, BCAP29, FBXO28, NT5DC2, SPEM1, MEN1, ZNF182, RBP5, ZNF208, SPIN1, MAF1, RFC4, ZBTB34, IRS1, AGPAT5, ZNF644, VPS45, OR4D5, AHCYL1, CSMD2, FCRL5, HSF4, HOXA4, CDH10, PCDH7, SMYD2, LAMP3, FAM53A, RBKS, LGALS14, IQCH, DESI2, TAB2, PRPF40A, ING5, CTSD, CFDP1, ZBED8L, DYNLT3, GNG5, GCK, WFDC1, BRAF, ATP1B2, ARID3B, ANKRD36B, AMMECR1, F9, ING1, BTF3L4, SEC24A, NARS1, AGGF1, TPP1, ECHDC2, JMJD1C, CD1B, CLP1, SKA1, GRIK1, NARS2, PCM1, C1QTNF7, AGPAT4, IGF2BP2, ROPN1B, FGL2, LRIF1, MYG1, IGSF1, HACD3, FAM78A, TOM1L1, TH, MUC6, FDCSP, MC1R, HMCES, PAWR, TNRC6B, EFHD1, RNF32, ZNF425, ZNF135, RIN1, USP29, BKGD, JADE2, MLH3, UBA1, PAF1, NEO1, RAB23, HMGN2, CXCL13, ZBTB21, MGLL, PDE11A, KCTD7, MOGAT3, COL10A1, KIF18A, MRGPRX2, WHRN, PBX1, ARL2BP, ADAM22, SORBS2, ZNF300, THRAP3, ALX4, CAAP1, KCTD12, STAMBPL1, RAB40A, MCAM, NUDT2, GRIA3, CHD9, PTCD1, GLYAT, TCEANC2, ADAM12, COQ6, DTX3L, ZDHHC14, SNX16, ANKRD18B, KLHL41, PTMS, DYM, CKAP4, ATG4C, TFEC, CFAP36, CALM2, MRTFB, ACADM, LRRC58, SKIC3, GAB2, DNASE1L1, ODF2L, SDHB, C10orf62, ZNHIT1, MED28, ZNF7, PRPSAP2, ZSCAN16, TAS2R9, CCT6A, DHFR2, PDZRN4, CCL11, TYRP1, SRPRB, MEA1, BRIX1, BMP1, SLC49A4, AAMDC, KMT2E, PPM1K, CFTR, HAL, PBDC1, VWA2, G0S2, F8, CPN2, TNFAIP3, LAMC2, TMEM74, TTC7A, CEMIP, UBAC1, HLA-DRB3, SLC22A1, FMOD, FAM120B, PHYHD1, ASIP, CDK11B, SLC13A5, DYNLL1, DBNDD2, CAMK2N2, MYO3B, KISS1R, VSIG2, PIGA, C11orf16, OR2T6, G6PD, IPO8, PCNX4, TMEM65, C3, LRRC31, RTF2, SPATA32, GYS1, IFI16, GABRB2, APOLD1, HS2ST1, SLC43A3, TAMM41, TRIM51, SLC24A1, CHEK2, CADM3, CNPY3, RNF111, UGT2B28, GRM1, FDPS, HERC2, AK2, TMPRSS13, RIPOR2, CYP4X1, KBTBD3, DCK, MRPL35, ARFIP1, PLS1, USP9X, ZNF649, C1orf167, COMMD2, BRWD1, COMMD7, ABHD11, RASL12, FABP2, ADA2, TMEM151A, GLOD4, HFE, WDFY3, DCUN1D1, ZWILCH, NHS, DLG3, MYH4, ENDOG, F11R, CA2, CNTLN, RAD51C, OOSP2, VIRMA, ZNF154, CETP, STYX, IFNAR2, RTEL1, CA5A, PRMT2, STAC3, ZNF672, MDH1B, SHLD2, BPTF, GPHN, LIPA, LUZP2, ZC3H11A, SOX8, FIGNL1, TTC27, LDHA, PRKN, PSMD7, RASGRP1, YOD1, PTPN6, SHC1, ELSPBP1, CLEC1B, CTDSPL2, BRAP, VIPAS39, DUSP16, UBAP1, ARL1, POFUT2, NGFR, TUBB1, CLRN1, ATP8B4, HP1BP3, RIC8B, TGFBR2, HOXD3, LONRF1, SEMG2, BRMS1, DDX55, IFNL1, IMPDH1, PPP2R2B, CCND2, CCL16, ADAMTS15, EIF2AK1, NPFFR2, TET2, ABCA1, MT-ND4L, ERP27, OR5K4, POGLUT2, RPS19, CROT, AGO1, ID1, GPR173, OSBPL6, PPAT, KIAA0513, APLN, EPHB6, AKNAD1, NCALD, SRGAP2, ISLR, TSPAN31, RNF213, LCE4A, IFT81, SF3B3, RTN4IP1, ASF1A, NUP62, FGF16, ZKSCAN3, CRBN, SIRPB1, SLC2A12, TASL, KLK3, CYB5R4, OBSCN, AKAP14, ZNF594, FBXL22, ATP5PD, CCDC50, DENND11, MNMIP1, FEM1C, ETV1, ARHGAP20, PPIL4, HAUS6, GRK4, HMGN5, IFNA8, TBK1, TKTL1, ASPA, RDH11, KRTAP10-4, DHX9, GAS2L1, AP1S1, ZNF671, HMGCLL1, ADGRG2, UBE2G1, CUL3, PMM2, SSB, SLC25A43, DCUN1D4, STRN3, KLF9, LYNX1, FBXO22, SLC5A6, ZNF43, CIAO2A, CENPQ, ZNF568, GNL3L, TENM1, GTF3C3, TGIF2, FANCI, SLC12A6, MRPL57, UPRT, OR2AG1, PPP1R12B, APBB2, RUBCNL, MOB3A, MYO5B, VSTM2L, ZBTB2, ABCF2, ARHGEF15, FOXP2, ADO, HSP90AB1, SCN7A, CUZD1, MS4A2, WASF1, ELK4, GPA33, TMEM140, FCHO2, PQBP1, LPCAT1, STAT5A, PCGF6, CHCT1, PCIF1, PPM1A, ZNF658, MBNL3, CTIF, TRMT13, ZNF254, CHST5, SCAPER, SMR3B, THAP2, SCGB1C1, SERPINA9, PAGE5, ALDH3A1, CLPB, HNRNPCL1, SQLE, KLRC3, ADRB3, KLHL8, EVC, GPC1, ART4, MYT1, BANK1, ATP5MK, HFM1, ZNF235, FAP, F5, SOHLH2, COL23A1, ILK, MTFR1, ARL6IP5, MMP11, IL2RA, XKR6, TRIM61, CBLN3, SCGB1A1, LMTK2, EEF1B2, WDR27, TAF13, BCAN, CLCN5, SRSF5, IFNGR1, HCK, RNF217, ASAP3, CORO1A, ABI3BP, CCDC127, NEFH, IFNA17, ARSF, MFAP3L, ASXL1, UBE2J1, DNAH1, RNF34, OLFM3, KCNMB1, NOP56, CDS2, RNLS, GLRA1, EPGN, SYDE2, OSCP1, CARD14, PALM, POLE, LCMT2, OR6C65, ACSL5, TMEM154, KIR2DL1, HOXA11, STEEP1, SLC33A2, ZNF703, CSNK2A2, C8A, EAPP, PLXDC2, GPR137, ZC3HC1, SEC61A2, NETO2, RIOK3, LIN7C, ATP6V1G1, MAD2L1BP, PTPRZ1, STXBP5, TENM4, ZNF337, HTRA4, PPP2R3B, ATP6V0A4, FOXP1, SCGB3A2, PAX5, SCARA3, INPP5B, C10orf53, CRELD1, PSMD14, GARIN2, ZFYVE9, PSG5, EHD3, TP53I11, SCRN3, PPM1B, CCDC7, RAD23B, PCP4, HGSNAT, ELF2, GLRA2, REEP1, NSD1, OPRPN, PLEKHG2, PREPL, AMT, PLSCR4, TAFA2, EZH2, RASA2, WDR20, HSPA9, HSPA4L, ZNF701, TRIM22, GNPNAT1, UGT2A3, RASEF, SNX2, CSRNP3, PLGLB2, ADAMTS13, SPAG11B, TACO1, ARMCX1, PPP1CB, SH3RF1, FAM20B, FBXO8, COMMD4, RBAK, WDR7, ACTA2, BCL7B, NAT2, KIAA1191, SLC8A1, PANK3, PLAC8, CRYBA1, PLD5, ISCU, DEPP1, ZSWIM5, DYNC1H1, PRKCA, GGA3, IL1RAP, KANK1, DRC2, MOG, PIK3R1, SYT14, CCDC43, OR5K2, XPOT, SLC1A4, FAT3, TBX3, FGF1, DIPK2B, CEP350, TIGAR, PRXL2A, TBXAS1, TTN, PCDH11X, USP15, C5, DYDC2, GK, MRPS24, SUPT20H, CCDC59, SPATA25, ACSM1, TARS3, GNG3, ULBP3, CSNK1A1, RCAN2, ACBD5, PDCL2, E2F5, SMC1B, ITIH4, CCDC181, ZNF263, ELOVL4, MAEL, SYTL3, SLC25A3, UGT2B7, CXCL11, HMGN1, ASB17, PKD1L3, DPT, S100PBP, CHCHD3, STAU2, MORN4, HNRNPA3, PPFIA2, SLC2A14, ADGRG4, CCT8, ARID1B, CADM2, BRMS1L, FKBP7, EDA2R, PPIB, SLC19A2, KCNJ6, IGF2, TIMM10B, ZSCAN12, SNRPN, SGPP1, TLR10, ARID5B, IQCF1, GCNT2, IHO1, LMBR1L, CYFIP1, PTPN11, ZNF343, MAK, SLC35A2, XK, ZNF681, USP7, NEXN, OXCT1, PGRMC1, TRIM28, UNC50, SSH1, CPA4, RFXAP, OR52R1, LTBP2, MT-ATP8, IP6K3, FBXL2, OR5D13, ZNF124, CCNY, CSNK1A1L, ZDHHC13, NAT1, RNF39, GTPBP2, TMEM263, FOXM1, PAX4, LRRC51, LARP4B, NIPSNAP3B, FNTB, MUC2, ATP7A, FCRL2, PACSIN2, MUC12, NCOA7, RB1, ATP13A5, SBNO2, CDH1, PRPF38A, GAS2L3, RTN3, MID1IP1, GNA11, ADAMTS6, RBP4, OR10A6, PCTP, ARMC12, ATP8B1, CLEC3A, SIRAL1, IL1RN, BTK, OIT3, KCTD15, GAST, EXD2, SHANK2, FOXD4L3, CASQ1, SH3YL1, C11orf65, CYP46A1, RBL1, COL8A1, POGLUT3, CLCN2, HS1BP3, TBC1D10B, AP2B1, YBX2, HNRNPH1, ZMYND11, KRTCAP2, C1orf74, FYRD1, RAB20, CD1A, ITPRID2, TNFRSF1A, SNAP25, ERMP1, UPF2, CEP85L, NIBAN3, ZNF420, GAR1, PPCDC, PAXIP1, DCAF8L1, MT-CO2, TCF7L2, COMMD9, AHCY, ZNF287, THBS4, MED12L, IRGC, SLC6A16, USP24, LRRCC1, OGN, THEMIS, FKBP3, COX15, MEF2B, INTS14, DZANK1, CLC, TBC1D8B, VSNL1, TRMT11, AS3MT, NR1I3, ARPC2, WASHC5, NUCLEOLIN, GSTM3, EHF, CAPN9, BPIFC, DEUP1, TNFRSF17, ZNF451, LRCH3, CANX, PSME1, ITGA7, CTNNBL1, BAZ1B, SCG3, CHD8, KDM4C, KIAA0825, HACD1, FBXO45, HSPA1B, GSKIP, TRPV1, MAB21L3, ERCC8, ZNF407, PBXIP1, ZNF318, ADAMTSL3, CLEC10A, KLHL32, NGLY1, KLHL12, GALK2, HOOK2, AKAP9, LIFR, ERMAP, ANKS3, PHF3, C5orf22, ENOX2, MT1E, EFEMP2, MCOLN2, TRIM21, TMEM270, ATP6V1C2, RASSF8, ESR1, TAOK2, DNPEP, ZNF75A, MUC15, CEP170B, SRSF6, FAF1, NR0B1, FCRL3, FAM204A, PIEZO2, GDI1, CPB1, ACLY, FRAS1, SNX6, TTC39A, SMC2, F10, PPP4R3C, TSLIG3C, EPB41L2, SYNC, PLEKHS1, PIAS2, ATP6V1G3, SLC25A28, POC1B, KBTBD6, SPARCL1, TTBK1, ACR, MITF, TMBIM4, FGF12, SPAM1, SCNN1G, XRCC5, ZBTB33, VRK1, DNAH2, EIF3E, NNT, HNRNPA1, VEZF1, OASL, RPS6KA3, SEC14L1, SIX1, AAK1, RAB11FIP5, PAIP2, SUV39H2, PRDX3, KRT85, DEFB118, PPP4R3A, NAMPT, FSIP2, VCF2, ZCCHC4, TPT1, ZC3H12A, CYTIP, MMP13, MARVELD3, ORC6, CCDC88A, TMEM98, PTPRC, ITGB3BP, KRT4, SRSF11, ZNF534, SLC22A2, PARP14, ATP6V0E1, CFH, NACC2, CRAMP1, IFNA21, FGF2, ZNF585A, CSN3, ZNF708, APC2, SLC35A3, PMP22, PI15, ATR, FAM32A, PDCD6IP, PPP1R17, NAP1L1, HSH2D, RNF220, ZMAT1, LYPLAL1, CD276, EXOG, MTURN, NR4A1, NFAT5, LPCAT4, IL17A, PTGER3, FAM8A1, PTH2R, PNMA3, ACSBG1, SPDYE1, FANCD2, ELOC, SLC35A5, MINDY3, MRFAP1, HSPD1, ORC2, MSR1, PDE10A, OR1S1, ATAT1, CLCN6, DHRS3, ZP4, UGT3A1, BAAT, TAS2R4, CFL2, CD3G, DNAAF2, ANK1, SNIP1, ZNF638, GHITM, MT-ND4, JAGN1, EHMT2, ACOX3, NTS, SNAP23, LSM14A, LYPLA2, TCTN3, ZNF619, MRPL33, MECOM, RGS20, NT5C2, HPRT1, TCAP, CRB3, GPN1, CRYAB, SRF, ISOC1, PKN3, EGR2, LGALS3BP, FAM156A, IL25, MIS18BP1, TGM4, PUS3, SCD5, NDUFS1, SSX5, ZNF471, KIRREL1, CACNG3, ZNF138, CCDC121, BAP1, MUS81, SACK1D, BUB1B, RPP38, OR6X1, ARRDC4, L3MBTL3, KLHL7, IFNK, THOC3, DQX1, ADGRL4, PKLR, GJA3, CRLF3, FBXO25, THY1, ADARB1, LMNA, FITM2, ASCC2, SLCO1B3, HAUS5, KLK13, MT-ND2, LTAP1, GTF2E2, SHD, PSMD12, FAM124A, RIF1, SPOCK3, BRD1, ARR3, MTHFS, PRKAB1, ZNF529, ATP2C1, ORMDL1, MTRR, SLITRK2, SKP2, ZCCHC8, FUT9, CASD1, TMEM33, OR5V1, EML5, ITGB3, ZNF573, ZNF605, GABPA, BUB1, ITGB6, CENPP, C3orf62, RPL24, IRAG2, C4orf17, H2AC16, OR1N2, TBX22, ASPH, TUT4, ACOT11, HPF1, SLFNL1, HAVCR1, DUSP4, KIF15, AKIRIN1, SPMIP6, GFRA3, RPL10, HDAC2, ZNF383, ACAD11, GJE1, PIGR, ERBIN, SLC12A8, AIFM1, WDR72, SLC25A2, SERPINA7, OR3A2, ADGRB1, QRFPR, CCDC39, HERC1, TPO, RPL12, KLHDC8B, KRTAP11-1, SLC17A2, ZNF91, SLC12A3, ADNP2, GINS1, SOX6, PLCL1, SLC25A11, ANK2, CNTFR, STAB2, DEFA6, FSTL1, MYH10, RIMKLB, FHIP2A, LMBR1, INTU, DNAI3, EREG, HMCN1, ATF2, FOXN1, PNRC1, LBX1, HMBS, ABCA6, KIAA0040, IQGAP3, GATM, FOLH1, PTGES2, UBE3B, HSCB, SGO2, NPSR1, STYK1, HEYL, PYCR3, CFL1, MED21, SRRM2, XRCC4, ATP2B4, FNTA, TPRG1L, ANKHD1, ZC3HAV1L, ZMYND10, CCL4L1, SLC36A2, STEAP4, GSTM4, MRPL4, OR1D4, WNT5B, ECE1, SLC2A4, GNAZ, NSUN7, AKAP11, OR2AJ1, CDK9, TMC7, MUC7, PHB1, TLK2, RPLP2, SEC31B, ERBB3, ITGAV, ADH1B, CCDC102B, EGFR, HEBP1, BRME1, RNF144B, RBPJ, HADH, COQ10B, ARL4D, RHCE, LMOD2, LSM6, AGAP3, RBM15, TRAPPC3, OR7G1, PSMD10, BLTP3A, MASP1, MRM3, CCDC73, HOXD11, CCDC18, DFFB, RAB5C, H2AC1, EIF4EBP2, RBM15B, TNIP3, SPAST, LRP2, ETS1, ATP10B, CLCA1, SLC25A46, MRPS35, MXRA7, EHBP1, MCCD1, GAL3ST1, CCDC66, CRISP2, RHOT2, CDC40, SLITRK6, GIN1, SYNE2, NHERF4, SLIT1, INTS15, SCNM1, FZD3, GPR160, ALOX15, RFTN1, ACTR2, C20orf141, TRMT5, DMRT2, OR4S1, CRAT, HLA-DRB5, CHRM5, LARP6, IRF6, TFAP4, ZNF655, ZNF121, ST13, USP18, ASXL2, HTR4, DSE, DDX27, GABRB1, RSPH3, CASP8, GSTO1, TOGARAM1, CAPZA3, S100A12, TMEM68, MANEA, CSF2RB, F7, TMEM217, DTWD1, PTPRO, KDF1, LACTB2, ALPP, CYP2A7, TRIM5, DISP3, PRKAR1B, ZNF566, FAM117B, REG1A, UEVLD, ACSM3, PCDHA5, SPCS1, VKORC1, LCE3D, SLC41A2, GPRASP1, C14orf119, CTC1, MAGEB3, AMELY, OR2M2, NFS1, NFIL3, KIFC2, KDM3A, PHKB, CNTRL, LEPROT, QTGAL, CDH15, ATRX, CYSLTR1, ZNF550, C17orf75, MYL6, ULBP2, NIPSNAP2, FAM114A1, ZNF81, ZNF200, CCSAP, TMEM97, NAP1L3, ETF1, AFF4, BCL9, SEC16A, IMPACT, HECTD3, DOCK1, SLCO1C1, ZDHHC7, TPBG, RASIP1, ICA1L, ARHGAP29, HRG, LRRFIP1, CXCL1, OXSR1, TBC1D13, MPP1, MCMBP, NHLH1, MSMO1, MLLT1, HARS2, COPA, RC3H2, CTBP1, BEND7, OR52K1, NXF2, SHOX, ASAP2, PABPC5, CNOT8, AP3D1, KPNA2, BOD1, REEP3, ATP8B2, TCF25, ZNF217, GLI4, RHOBTB3, PHF1, RUFY1, UBLCP1, UBALD2, UBQLN1, CEP83, HBB, PDE3B, DDHD2, PHF8, CETN1, ST6GALNAC2, TIAM1, CD19, RGN, ME3, INPP4B, ANXA10, ALOXE3, AVPI1, PRL, CMYA5, RPL26, RALGAPA2, SPTLC1, KCNJ16, RALGAPB, YES1, PPP1R15B, NEUROD6, SLC25A31, OR4N5, OIP5, SUN1, SLC22A17, IFT57, FUCA1, CD93, TMPRSS2, TCF4, CCL13, ZNF680, LMO2, PCYT2, GPLD1, DNAJC9, POLA1, SYCP1, NOLC1, GRHPR, MXI1, FAM120AOS, TMEM267, APCS, ZNF395, CYP3A5, MRPS6, LIPC, VPS13B, TPD52, CNBP, TXNDC15, HOXD9, SLC1A5, PRKCI, POR, SFPQ, PDGFC, TFRC, GIMAP8, ODAD4, PCNX2, CBFB, RNF25, PTMA, ASIC4, ZNF117, EPN3, TMEM50A, MPZL2, CLEC1A, DUSP5, MRGPRX1, SIGLEC12, OAZ2, ABCF3, TNNT3, AKR1E2, RPS6, SLIT2, TIPE2, RAB4A, MALT1, SNX10, USP2, FGF4, GLYATL2, CABP4, APC, RAPGEF2, TBCA, NOPCHAP1, LGI2, CRK, TTC14, SLC36A4, RGS9BP, PAG1, RALGPS2, ADGRE3, TOPORS, ZMYND12, SSU72, CROCC, ARHGAP33, USH1G, SPRTN, PRIM1, CYP11A1, RND1, TGM3, GGA2, ATP8A1, ACSL4, RPA2, ZNF3, RAB21, LINGO4, MT-CO1, DBNDD1, MRPL43, SLC8A3, PLCE1, UMODL1, MFAP5, RFWD3, PSG2, TEX101, SLC25A45, DGAT2, CCDC34, RREB1, SMPD3, PIWIL4, CYP2F1, NEB, OR13C8, ZNF502, SIX2, TPH2, TATDN2, PSIP1, CLEC4E, MLLT10, TIMM8B, SMNDC1, ZNF808, MTARC1, RND3, ARSB, SERINC2, GPX6, THOC5, DHCR24, RPL19, GPR148, MYL1, CBLN1, GFRA4, WDFY1, GMNN, IGF1, TMEM52B, FXR1, RAB22A, AXDND1, HACL2

Column: 41598_2018_27711_MOESM1_ESM.xls-Up-Regulated-Gene_Symbol
Caption: Genes previously described as transcriptionally regulated by KLF**1**  Suplementary Information
Genes (1046): COL4A2, USPL1, METRNL, MCEE, DGCR6L, ZEB1, SPHK2, FAM78A, CACNB3, TMEM89, SPTBN5, CDH20, PIMREG, MXD4, PUS7, BICD2, CBX3, CFAP65, PRSS33, ZNF428, HFE, GRIP2, KCNK10, PCCB, CCR10, CFAP58, HCAR2, DNAJC15, SLC52A2, PAPOLG, CBX2, EYA1, SYNJ2, MBOAT7, TECPR2, TBX10, PPP3R1, TSPAN32, GGPS1, ZSCAN5A, ELAPOR1, ARSJ, DNAH6, CFAP157, CXXC1, ACSL6, VMO1, ATM, HSPA12A, MIDEAS, NACC2, TMEM260, CHST3, NAPSA, SSBP4, NOP53, AP3M1, FNDC3B, CIART, FAT3, TADA3, ERCC6, SLC25A45, PRKAR1B, TFE3, PCDHA13, ITGAE, HIC1, SUFU, FGA, ORC5, ACY1, BCR, LRRC2, ZFP2, DNM1L, MTCP1, OPN4, RHPN2, NDUFAF2, KCNT1, WDR5B, RITA1, BCL11A, AP5S1, SERPINB5, OGT, RCC1L, PYCARD, SLC26A8, CYP11B1, ALDOC, ITPR2, BDP1, IL15RA, GLT8D2, FNDC1, KRT10, MCM5, COL6A2, ABCB5, H2BW2, GJB3, AP3B2, ZNF217, ATG10, HAUS3, ZFYVE16, BNIP3L, OTUD6A, CLYBL, FAAP20, TMEM71, CFAP298, PDRG1, FTL, ADAM12, ZFY, IFRD2, LDLRAD2, BBS1, NEO1, FBXL18, MASP1, RND2, FARS2, P2RY8, RBP3, CBX6, CPSF1, KCND3, HEATR5B, SMIM29, UQCRH, CYP1A1, PURG, C20orf144, PHOSPHO2, TP63, TFEB, KLHL26, MTHFSD, NTNG1, MTMR11, APOL1, SPA17, FLCN, ADAMTS5, VN1R5, ZFAT, NEK10, NOG, NEDD4L, NPTN, KCNE2, BANP, NUP98, SQOR, PSMG2, ADGRA2, PRR11, TP53TG5, ANKRD10, PRRX1, PIGP, RBFA, SEMA4C, SOWAHC, SH2D4B, TMPRSS4, ATAD1, OSBPL5, ALKBH5, PITX1, DRC4, MMP25, FAM184A, TOP1MT, OGFOD2, VCP, RNF11, EIF5A, RARB, PDE4A, FHL5, GKN1, TMEM79, LRRC10, MEF2C, C8B, USP50, ADAM19, TPSD1, MAP2K3, GAS1, CTTN, TRIM4, PDYN, ANGPTL6, H4C9, TSNARE1, SPON2, BDNF, CADPS, PHF7, ZNF71, NUP62, TXNDC12, TBC1D10C, ZKSCAN1, B4GALNT3, TTC23, POLR2J, GALNT9, PDE1B, PFN4, SAA4, MLLT3, DCAF17, ADAM33, AEBP2, ALG13, TXNL1, PSTPIP2, TCEAL2, XKR5, KIF13A, CAND2, POLD1, GJC1, GFRA2, RAB40C, MRPL46, TCTA, SYT10, TMEM144, ZNF541, KRTAP19-7, PFKL, TMEM240, CKAP2L, MAML3, WDR88, GK5, ZNF517, CYBRD1, DBP, ZBTB5, ARL5B, LILRB3, AATF, ASNS, CSNK1G2, LSM1, NXN, HOXA3, PCBP3, MIMS2, NEUROD2, NR2F1, HPS4, TDRKH, ZFR, SLC16A10, SKI, ZNF483, MROH8, SND1, KLHL6, ARSK, TBC1D25, CIMIP5, KAZALD1, COMMD9, ARHGAP26, HES3, KMT5A, DPP7, PARPBP, ANXA4, HNRNPUL1, MT1F, AARSD1, BCAR1, VIPAS39, OR2C3, TICAM1, VCAN, CCK, AEN, H2BC26, DNAJB1, MTCL2, UBE2G2, LGMN, RUNDC1, SPAG11B, ZNF705A, ZCCHC9, KCTD7, MICA, NCAM1, PCGF6, CYP4Z1, STEAP2, LMF2, ESR2, BMAL2, CILP2, HAX1, AGO4, POLR3B, HSPG2, FOXB2, S100A4, TRIM73, DNASE1L1, YTHDF1, ANGPT4, MKLN1, HOXC4, PHKG2, ATP6V0A4, NFRKB, NEIL3, CRIP2, TARBP1, MMP23B, CHCHD10, TMEM41B, OR52E5, PWWP2B, UBXN6, OR4K5, RHOD, TAL1, EID2B, ZNF7, HOXD1, SYP, ZNF222, RAP1A, SLC39A4, NUDT4, FBXL16, ALG1, CRYBB2, ANAPC7, CCPG1, ZNF740, CAPN1, ZBTB32, RTN2, ANKK1, PROKR1, FASTK, LAG3, CD1E, WDR3, POLM, SESN1, LMCD1, OCA2, AKT1, CEACAM8, RINT1, CCDC107, DUOXA1, WDR18, ZNF20, PLCB3, USP53, CLDN15, PLXNB1, CYB5D1, KLK10, KLHL21, EFCAB13, CCDC57, PDE6G, LRRC23, EFHB, AUP1, NF2, ARPC5L, AFDN, CDH18, PGK2, SCN4B, ZNF367, EML2, CHST4, KCNIP4, CCL28, YES1, SOCS3, CYGB, NDST4, TESK1, UBE3D, WFIKKN2, STAT5B, ROBO1, SLA, IFT38, TMC8, EXOC4, SCML1, DLGAP4, FOXS1, SBF1, KRT16, ALX4, MORC1, PAPPA2, LILRA5, PP2D1, RAB42, ZP1, CATSPER4, GLIS1, RELCH, GMCL2, TGM7, PIGY, BBS12, FEM1A, EEFSEC, ADORA3, C4BPB, USP28, FGF1, ZNF282, CACNB2, NUDT9, BTC, RGS7BP, SPATA6, PLCB4, LMAN1L, SCAND1, CDC42, HAUS7, IPO4, ARHGAP25, SIRT7, CLOCK, ATOH8, PHETA1, NCOA4, EDN1, NSUN6, PCDHB5, TCHP, YIPF1, DCTN3, CARD19, CEP120, LSG1, PHLDB1, TBX6, THAP3, NAV1, RAB37, IZUMO1, COL5A3, SNX9, SLC49A3, CHRNA6, ZNF518A, HSD3B7, TBL1XR1, LRRIQ1, CPB2, GLS, ARHGAP4, ARMC3, TRPM7, AP1B1, IGFBP4, EXOC3L1, C4orf36, OGFR, ZFHX3, GRIK5, FLT4, MED7, RAP2A, IL23R, MRPL28, IMP3, OR4D11, CCN6, MLN, PGS1, CHID1, SERPINB13, SNX22, ZNF451, GALNT14, ANKRD11, H2BC12, TM4SF5, ANKRD24, SLC7A9, IL17C, BAHCC1, FMN2, ZGRF1, NKX6-2, ZDHHC8, VPS9D1, RPL3L, TMEM107, NDUFB2, ITGB7, FUT4, B3GAT3, PAQR7, CCDC78, SBK1, PRPF31, FUOM, ATG3, SGO1, ZCCHC7, ZNF689, NHSL1, RBM24, BTNL9, ZBTB16, TANGO2, SLC6A5, FBLIM1, FAM111B, HEATR1, ADAM7, CIPC, NBN, H3C2, HP, PIGM, FAM20A, RSL24D1, NMUR2, EFTUD2, F8A2, PRF1, DHDH, SERBP1, YIPF7, CCDC183, PEMT, TBX1, SHB, FLRT3, FRS2, CCL14, EBPL, RASSF1, LRCH1, DLX4, KCNA4, OSBPL8, YIF1A, AHCY, CIMIP1, PIERCE1, NLRC4, EXD1, RPAIN, AP3M2, KCNJ4, MAP1B, ZNF230, ARHGAP5, EAF2, ASB7, GPM6B, NPB, TRIP12, CSF2, C5orf15, CASP10, ADI1, RBM15, POLR2L, CD302, CA10, ANKRD35, PRAMEF1, DNAJC13, FBXW7, TEDC1, SPRR4, GNAS, SERPING1, PHF14, DGAT2L6, SUPT6H, MDN1, VWCE, SP8, MON1B, PHAF1, RELB, INKA2, STAMBPL1, ELMO3, ACOT11, CCDC9, AHCYL1, CDY2B, MCF2L, MSI2, PPP1CB, PALM2AKAP2, UBE4A, EPHX4, IMPDH2, CLEC4M, SLC35D4, CUX1, GBX1, CABP2, CCDC86, SLIRP, ALDH1A1, STX2, PIGW, SACK1G, ADGRA1, MCF2, HNF1A, FAXC, UBA7, TMEM163, SYT16, SLC2A9, USP44, BLOC1S3, TMEM143, SNED1, EIF5, KIF1A, GZF1, HTRA2, KRT19, PTPRC, CIB2, RAPGEF6, SLC2A8, NSD2, ADRA1A, ZSCAN4, MMUT, RTL5, USP5, PRORP, TMPRSS12, C1orf56, TRMT10C, GRIA2, ALYREF, FA2H, SCUBE1, HOXA5, ZNF419, NPFFR1, NEDD4, ZNF536, ELK1, LSM14B, MT1X, ASCL5, MTAP, NUP214, FMO2, USP11, P2RX4, UNC13D, TFF2, OBI1, PPME1, SACM1L, TELO2, AFF3, YWHAB, HVCN1, CTRC, PLK1, PRPS1L1, RETN, ZMYM1, COL15A1, ELMO2, RNF41, AFG3L2, HOXA9, GPS1, GNLY, SLC6A18, LYPD4, SAXO6, ZNF628, RALGAPA2, DHRS4L2, WDR59, TCF21, BMP8A, NUP188, RSPH9, IRX3, KRAS, MRPL55, NPHS1, AQP1, SETD2, STX10, ZSCAN21, PROZ, TMEM41A, WWOX, ZNF45, UBC, SNRPB, AGTR1, MIB2, RBX1, CHUK, UNC5CL, CASQ2, IDUA, IL17RD, IGFALS, LAMTOR3, CHKB, AQP6, TRIM39, PMPCA, MCAT, UCMA, BTG4, PRLHR, HOXC8, LRRC37A, SHLD1, IL7, SDF4, DAND5, LTF, DNAJC30, SPTLC3, ZNF416, ALDH8A1, STMN4, RHOB, PLA2G2E, VSIR, SLC4A5, LIG3, RCAN3, BRD9, HJV, KCNAB2, BMP10, HCAR1, CHRNA2, TNIP1, FKBP11, IL32, PHLDA3, ADAMTS2, SPEG, LCN12, VEZF1, HPN, MAP2K1, EIF2S3, WBP11, OR6C76, DENND1A, KDM4B, CTTNBP2NL, CNPY2, SLC9A4, HMGN2, DNAH11, HES4, CDK15, CHTOP, OR1J2, BRD3, BUD13, ZFP82, FANCA, ARHGEF18, NPR1, RP1, MAMLD1, FAM221A, RGPD3, FAM114A1, PIGL, SIRPA, SLC10A7, DNA2, CLCN2, EIF2AK2, PLAC9, H2BC12L, SULF1, RSBN1, NOL4, SUGT1, KCNMB2, ANKRD33, GRM6, NPM1, CFAP47, ZFR2, UBN1, PPP1R12C, PRKG1, CRIP1, SYCN, MAN2B1, CDKN1C, PHKA2, KCNK5, TMEM255B, CRELD2, SQSTM1, VAT1, UBA1, ZMIZ1, TSPAN9, MAST1, RASSF5, TRMO, BPI, MSH3, PLXNB2, KCNK13, SBSN, CSAG2, FOXK1, H3C1, TACC2, ART1, IMMP2L, MED6, TMEM86B, ABCC4, MAPT, EIF6, MAGEA1, SRP68, EOMES, NUDT10, PPEF2, THY1, OR6K2, RUNX1, ALAS2, SDHAF3, SPAG1, GNE, UNKL, KLF6, BFSP2, TSHZ3, RBM26, TBXAS1, CALML5, SLC11A2, RAD51, DENND5A, CRIPT, NDUFB11, LRRC45, ACKR5, HIF3A, NTN3, DMBT1, HMX2, CEND1, CCNG1, PTGFRN, AEBP1, MRPL20, CHRAC1, KCNS1, HMGN4, ADAMTSL5, AGAP1, MYO9B, CCT3, SLC27A4, TMEM87A, SPESP1, HRH1, HINT2, NRXN3, CALML4, PCDHB16, RANBP6, GSN, SFSWAP, PARP11, ANK3, ACSBG1, SUGP2, ANKDD1A, HSPBAP1, RNF113A, SIX4, SREK1, SOX3, DNAH1, CYB5A, H4C1, AP2A2, CCDC47, NT5C3A, GADD45A, ASB11, GIT2, TRMT1, PDLIM5, FGFR3, IRAK1, STATH, EPHA6, ROCK2, DCP2, DNAAF9, TBC1D2, RNF150, MAGI2, APBA3, RAD18, MLH3, TNS4, RSPO2, MSR1, HMHB1, XRCC1, ACAD11, MTMR3, BGN, DPP6, TFDP3, SAA2, TLCD3A, LYPD3, ZNF486, SCRT1, DHX32, ACHE, GOLT1A, SYNM, TRIOBP, MESD, GPR183, LIN7B, RPL4, C20orf173, UBE2Q2, MTCH1, SSNA1, ST13, RYR1, CSTPP1, SCRT2, NREP, PTPN7, TJP3, USP37, CCDC197, CD300E, MAD1L1, ZKSCAN2, TPD52L3, NAPRT, EFHD2, UBXN11, PCDHGA2, SNRPN, UBR2, CCDC87, ZNF354B, RPS6KA5, WTAP, BMERB1, ADGRD2, PPHLN1, CREB3L1, CHAT, DDX31, TNNT2, NDUFAF3, PNPLA6, RBPMS2, SYT15, ONECUT2, PCTP, TNFRSF14, FSCN2, LRSAM1, NUDT22, DHRSX, CALN1, ARSI, UBAP2, EML4, RNF185, POP5, RAD51C, LDLRAD4, TOR1AIP2, NR2E3, BTBD7, FES, IQCF1, NFATC1, ZNF683, POFUT3, GJB4, DGKG, IL10RA, GLYATL1, HTR2A, FAM124B, IFT52, SULT2B1, RNF166, HEY1, UNC45B, OTUD3, LMTK3, PLA2G2F, GHDC, ZNF358, ANO10, ATAD3C
